Gene lists read by software from the paper's tables and supplementary files (Rummagene). Names were converted to human gene symbols, whatever the organism studied; row order is not kept.

Genes (22): AKT1, AKT2, AKT3, ALK, AR, ARAF, AXL, BRAF, BTK, CBL, CCND1, CDK4, CDK6, CHEK2, CSF1R, CTNNB1, DDR2, EGFR, ERBB2, ERBB3, ERBB4, ERCC2
Column: 12022_2025_9883_MOESM2_ESM.docx-0-Hotspot_genes_87

Genes (22): ESR1, EZH2, FGFR1, FGFR2, FGFR3, FGFR4, FLT3, FOXL2, GATA2, GNA11, GNAQ, GNAS, H3-3A, H3C2, HNF1A, HRAS, IDH1, IDH2, JAK1, JAK2, JAK3, KDR
Column: 12022_2025_9883_MOESM2_ESM.docx-0-Hotspot_genes_87_1

Genes (22): KIT, KNSTRN, KRAS, MAGOH, MAP2K1, MAP2K2, MAP2K4, MAPK1, MAX, MDM4, MED12, MET, MTOR, MYC, MYCN, MYD88, NFE2L2, NRAS, NTRK1, NTRK2, NTRK3, PDGFRA
Column: 12022_2025_9883_MOESM2_ESM.docx-0-Hotspot_genes_87_2

Genes (21): PDGFRB, PIK3CA, PIK3CB, PPP2R1A, PTPN11, RAC1, RAF1, RET, RHEB, RHOA, ROS1, SF3B1, SMAD4, SMO, SPOP, SRC, STAT3, TERT, TOP1, U2AF1, XPO1
Column: 12022_2025_9883_MOESM2_ESM.docx-0-Hotspot_genes_87_3

Genes (22): AKT1, AKT2, AKT3, ALK, AR, AXL, BRAF, CCND1, CCND2, CCND3, CCNE1, CDK2, CDK4, CDK6, EGFR, ERBB2, ESR1, FGF19, FGF3, FGFR1, FGFR2, FGFR3
Column: 12022_2025_9883_MOESM2_ESM.docx-0-Copy_number_variants_43

Genes (21): FGFR4, FLT3, IGF1R, KIT, KRAS, MDM2, MDM4, MET, MYC, MYCL, MYCN, NTRK1, NTRK2, NTRK3, PDGFRA, PDGFRB, PIK3CA, PIK3CB, PPARG, RICTOR, TERT
Column: 12022_2025_9883_MOESM2_ESM.docx-0-Copy_number_variants_43_1

Genes (22): AKT2, ALK, AR, AXL, BRAF, BRCA1, BRCA2, CDKN2A, EGFR, ERBB2, ERBB4, ERG, ESR1, ETV1, ETV4, ETV5, FGFR1, FGFR2, FGFR3, FGR, FLT3, JAK2
Column: 12022_2025_9883_MOESM2_ESM.docx-0-Fusion_drivers_51

Genes (22): KRAS, MDM4, MET, MYB, MYBL1, NF1, NOTCH1, NOTCH4, NRG1, NTRK1, NTRK2, NTRK3, NUTM1, PDGFRA, PDGFRB, PIK3CA, PPARG, PRKACA, PRKACB, PTEN, RAD51B, RAF1
Column: 12022_2025_9883_MOESM2_ESM.docx-0-Fusion_drivers_51_1

Genes (7): RB1, RELA, RET, ROS1, RSPO2, RSPO3, TERT
Column: 12022_2025_9883_MOESM2_ESM.docx-0-Fusion_drivers_51_2

Genes (22): ARID1A, ATM, ATR, ATRX, BAP1, BRCA1, BRCA2, CDK12, CDKN1B, CDKN2A, CDKN2B, CHEK1, CREBBP, FANCA, FANCD2, FANCI, FBXW7, MLH1, MRE11, MSH2, MSH6, NBN
Column: 12022_2025_9883_MOESM2_ESM.docx-0-Full_exon_coverage_48

Genes (22): NF1, NF2, NOTCH1, NOTCH2, NOTCH3, PALB2, PIK3R1, PMS2, POLE, PTCH1, PTEN, RAD50, RAD51, RAD51B, RAD51C, RAD51D, RB1, RNF43, SETD2, SLX4, SMARCA4, SMARCB1
Column: 12022_2025_9883_MOESM2_ESM.docx-0-Full_exon_coverage_48_1

Genes (65): AKT2, ALK, ARID1A, ATM, ATR, ATRX, AXL, BAP1, BRAF, CCND3, CDKN2A, CDKN2B, CREBBP, DDR2, EGFR, ERBB2, ERBB3, FANCA, FANCD2, FANCI, FGFR1, FGFR2, FGFR4, HRAS, IDH1, JAK1, JAK3, KIT, MAP2K1, MDM2, MDM4, MET, MLH1, MSH2, MSH6, MTOR, NBN, NF1, NF2, NFE2L2, NOTCH1, NOTCH3, NRAS, NTRK2, PDGFRA, PDGFRB, PIK3CA, PIK3R1, PMS2, POLE, PTCH1, PTEN, RAD51, RAF1, RB1, RET, SETD2, SF3B1, SLX4, SMAD4, SMARCA4, TERT, TP53, TSC1, TSC2
Column: 12022_2025_9883_MOESM4_ESM.xlsx-Foglio1-Unnamed_3

Paper: PMC12546271
